Paper: PMC11653242
Gene lists read by software from the paper's tables and supplementary files (Rummagene). Names were converted to human gene symbols, whatever the organism studied; row order is not kept.

Column: CHEM-30-e202403408-s001.pdf-16-S22
Genes (6): RPS26 RPS23 RPS28 RPS24 RPS27 RPS25
